Paper: PMC10085743
Gene lists read by software from the paper's tables and supplementary files (Rummagene). Names were converted to human gene symbols, whatever the organism studied; row order is not kept.

Column: gi-22060-Supplementary-Table-2.xlsx-Sheet1-Supplementary_Table_2
Caption: Genes associated with Covid-19
Genes (139): TTR PLA2G6 RYR1 IFNA1 C5 STING1 BSG SH2D3A GPT INPP5E BCL11A FCGR3A TNF MPO CP CD209 SFTPB ADRB2 IL1RN IL1B TF NPPB IGF1 ATP11A MX1 IL6 DPP9 LBP ACE CGAS TAMM41 EPO SERPINA1 ABO OAS1 HLA-C SLC6A20 IL1R1 NLRP3 ANGPT1 NOS2 IL2RA IFNB1 PDE4A IL4 STAT1 C4A HLA-A TIMP1 SLC4A1 APOE F5 TBX21 CCL5 ACE2 MIF IRF3 FGF7 AGT PIK3C2A ELANE CCL17 AGTR1 CHAT CCL3 CSF3 NKX2-1 FUT2 PMS2 DCTN1 SERPINE1 RIGI CXCL10 TTN CD14 TLR4 TMPRSS2 ACSL6 GAA EDN1 CXCL1 TBK1 CTRL SCGB1A1 CCL2 IFNAR2 MAVS LAMA2 CLEC4M TRAF3 SFTPC F2 MUSK IGHMBP2 PLSCR1 FURIN FCRL5 REN IFIH1 ALB SELENON NRP1 PI3 PLG ATF4 PDE4D KLHL40 IL2 TP73 IFNG THBD ANGPT2 PLA2G2A IL10RB SFTPD IFNA2 IL10 SOD3 CCR9 MBL2 TNNI3 ELN SLC6A19 TLR7 CTSL DPP4 DMD IL5 CXCL8 TK2 SERPINB2 CALCA IL1A CTSB F3 ALOX5 ABCA3 PLA2G7 CRP

Column: gi-22060-Supplementary-Table-3.xlsx-Sheet1-Supplementary_Table_3; gi-22060-Supplementary-Table-4.xlsx-Sheet1-Unnamed_2; gi-22060.nxml--Node
Caption: Targets of Vitex negundo compounds
Genes (16): STAT1 TTR ELANE MPO PLA2G2A F2 ALOX5 CTSB PLA2G6 NLRP3 NOS2 CTSL TNNI3 PLG SERPINE1 DPP4
